Paper: PMC7325161 (part 1 of 4)
Source: Rummagene, which extracts columns of genes from supplementary tables. Genes are given as human symbols even where the study used another organism, and not in the table's order.

Column: 13059_2020_2043_MOESM3_ESM.xlsx-80WGSsamples_CICERO_SV_compare-geneA
Caption: and Arriba is 78%, 91%, and 82%, respectively (Fig. 4d, left panel; Additional file **3**)  Additional file 3. Additional tables. This file shows the results of false positive rate of different fusion detection methods based on the analysis of 80 cases that have both WGS and RNA-seq
Genes (2336): AARS1 ABAT ABCA1 ABCA8 ABCB7 ABCC12 ABCC5 ABCD3 ABCG1 ABCG2 ABHD15 ABHD17B ABI1 ABL1 ABL2 ABLIM2 ABR ABRACL ABTB3 ACACA ACADS ACIN1 ACOT11 ACSM2A ACTB ACTBL2 ACTG1 ACTR3 ACTR3C ACVR1 ACVR2A ADAM10 ADAM12 ADAM19 ADAMTS14 ADAMTS20 ADAMTSL2 ADAP1 ADAR ADARB1 ADARB2 ADCK1 ADCY8 ADCYAP1R1 ADGRE2 ADGRF3 ADGRG4 ADGRL1 ADGRV1 ADK ADNP ADORA3 AFAP1L2 AFF1 AFG2A AGAP1 AGAP3 AGBL4 AGGF1 AGK AGO4 AGPAT3 AGTPBP1 AGTR2 AHCTF1 AHCYL1 AHCYL2 AHI1 AK1 AK5 AK9 AKAP13 AKAP6 AKAP8 AKAP9 AKIRIN1 AKR1D1 AKT2 ALG13 ALK ALKBH8 AMD1 AMER2 AMMECR1 AMMECR1L AMOTL1 AMPD2 ANAPC10 ANAPC16 ANAPC5 ANKDD1A ANKFY1 ANKH ANKMY1 ANKRD10 ANKRD11 ANKRD12 ANKRD13D ANKRD26 ANKRD28 ANKRD30BL ANKRD42 ANKRD44 ANKS1B ANO6 ANP32A ANP32B ANP32E ANTXR1 AP2A2 AP2B1 APBA2 APC APLP2 APOD APOE APOL1 APOL5 APP AQP4 ARF3 ARF6 ARFRP1 ARHGAP11A ARHGAP15 ARHGAP32 ARHGAP45 ARHGEF1 ARHGEF15 ARHGEF18 ARHGEF35 ARHGEF7 ARID1A ARID1B ARID2 ARID3A ARID3B ARID4A ARID4B ARID5A ARIH1 ARL14EPL ARL15 ARL3 ARL4D ARLN ARMC2 ARMC7 ARMCX1 ARMH1 ARPC2 ARRB1 ARRDC2 ARSD ARVCF ASB7 ASCC3 ASIC2 ASNS ASPSCR1 ASRGL1 ASXL1 ATAD3A ATAD3B ATAD5 ATF2 ATF7IP ATG2B ATG3 ATG7 ATM ATP10A ATP1A2 ATP2A2 ATP2A3 ATP5F1B ATP5MC2 ATP5MC3 ATP6V0C ATP7B ATP8A1 ATP8A2 ATP8B1 ATXN2 ATXN3 ATXN7L1 AUTS2 AVEN AXIN1 AZIN1 B2M B3GLCT B3GNT2 B4GALNT2 B9D1 BABAM2 BAG1 BAG3 BAG6 BAHCC1 BAIAP2L1 BAMBI BANK1 BANP BAZ1A BAZ2A BAZ2B BBC3 BBS2 BBX BCAS1 BCAS3 BCAS4 BCKDHB BCL10 BCL11A BCL2A1 BCL2L11 BCL2L13 BCL7C BCL9 BCOR BCR BEX4 BHLHE41 BICC1 BICD1 BIRC6 BLOC1S4 BLTP1 BMP2K BMPR1A BOD1L1 BOK BPIFB1 BRAP BRD2 BRD3 BRD8 BRF1 BRI3BP BRME1 BRSK2 BRWD1 BSG BTBD7 BTD BTG2 BTNL3 BTRC BUB3 C10orf143 C11orf21 C13orf42 C14orf132 C15orf40 C19orf12 C1orf52 C4BPA C5AR2 C5orf46 C5orf63 C6orf132 C7orf25 C7orf33 C8orf48 CA13 CA6 CAB39 CAB39L CACNA1C CACNA1F CACNA1S CACNB1 CACNG4 CADM1 CADM2 CADM3 CADM4 CALCOCO1 CALM2 CALN1 CAMK1D CAMK4 CAMKK1 CAMKMT CAMTA1 CAND1 CANX CAPN15 CAPN6 CAPN9 CAPNS1 CARMIL1 CARS2 CASK CASZ1 CATSPERB CBFA2T3 CBFB CBL CC2D2B CCAR1 CCDC102B CCDC148 CCDC149 CCDC154 CCDC163 CCDC171 CCDC18 CCDC190 CCDC200 CCDC33 CCDC50 CCDC57 CCDC83 CCDC88A CCDC88B CCDC88C CCDC90B CCDC91 CCDC92 CCDC93 CCL3 CCL5 CCM2 CCN1 CCN2 CCND2 CCND3 CCNG2 CCNL1 CCSAP CCT4 CCT5 CCT7 CCT8L2 CD163 CD1D CD2AP CD300A CD37 CD46 CD55 CD68 CD74 CD79A CD81 CD99 CDC25A CDC34 CDH10 CDH11 CDH9 CDK13 CDK19 CDK5R2 CDK6 CDKL1 CDKN1A CDPF1 CDX1 CDYL CELF5 CELSR1 CEMP1 CENPB CENPF CENPH CEP164 CEP192 CEP250 CEP350 CEP70 CEP85 CEP95 CERKL CETN3 CFAP20DC CFAP251 CFAP44 CFD CFDP1 CFHR5 CHADL CHCHD3 CHD1L CHD4 CHD7 CHD9 CHID1 CHLSN CHMP6 CHRFAM7A CHRNA7 CHRNB4 CHST11 CHSY1 CIC CKB CLCN7 CLDN14 CLEC2D CLEC2L CLEC3B CLEC4A CLIC4 CLINT1 CLIP1 CLIP2 CLK1 CLK3 CLPTM1 CLPTM1L CLSTN3 CLTA CMTM5 CNBP CNEP1R1 CNIH3 CNNM3 CNOT1 CNOT6 CNOT6L CNTN4 CNTN6 COCH COG3 COG6 COL11A1 COL13A1 COL21A1 COL23A1 COL24A1 COL4A2 COL5A3 COP1 COPS2 COQ4 CORIN COX6C COX8A CPAMD8 CPB1 CPLANE1 CPOX CPSF4 CPSF6 CPXM1 CRABP1 CRACD CRB1 CRBN CREBBP CRELD2 CRTAC1 CRTAP CRY2 CRYBB2 CRYZ CS CSF1R CSF3R CSGALNACT1 CSMD1 CSNK1G2 CSNK2A2 CSRNP1 CSTF2T CSTF3 CSTPP1 CTAGE4 CTBP1 CTBP2 CTCF CTDSPL2 CTNNA1 CTNS CTRL CTSC CTSE CTSF CUL3 CUL5 CUL9 CUX1 CXCR1 CXCR4 CXorf38 CYB561 CYB5R3 CYB5R4 CYBRD1 CYCS CYLD CYP20A1 CYP2C19 CYP46A1 CYP4B1 CYRIB CYTH1 CYTH3 CYTH4 DAAM1 DAB1 DAB2IP DCAF12L1 DCAF13 DCAF4L2 DCC DCP1A DCTD DCUN1D4 DDC DDHD1 DDIT4 DDN DDR2 DDX10 DDX11 DDX43 DDX49 DDX5 DDX6 DECR2 DEGS1 DEK DELE1 DENND1A DENND4C DERL1 DGKG DHRS7B DHTKD1 DHX16 DHX29 DHX35 DHX36 DIO2 DIP2A DIP2C DLG2 DLG3 DLG4 DLGAP2 DMD DMRTA2 DMTF1 DNAH12 DNAH17 DNAH7 DNAH8 DNAI7 DNAJB11 DNAJC10 DNAJC15 DNAJC17 DNAL1 DNMT1 DNMT3B DNPH1 DNTT DOCK3 DOCK7 DOCK8 DPEP1 DPM1 DPP6 DPP8 DPY19L3 DPYD DPYSL5 DSCAM DSE DTL DTNA DUSP16 DUT DVL3 DYM DYNC1H1 DYRK1A E2F3 EBF1 EDA EDARADD EDF1 EDRF1 EEF2 EEF2K EFHD1 EGF EGFL7 EGFR EGR1 EIF2AK3 EIF3A EIF3B EIF3D EIF4E2 EIF4ENIF1 EIF4G3 EIF6 EIPR1 ELAVL1 ELAVL3 ELF1 ELF2 ELF4 ELFN2 ELK4 ELL ELMO1 ELMOD3 ELOC ELP2 EMB EMC1 EMC2 EML1 EMP3 ENG ENSA ENTPD6 EP300 EPB41L3 EPC1 EPC2 EPHA6 EPM2AIP1 EPOR ERBB4 ERBIN ERCC1 ERCC2 ERCC3 ERF ERG ERICH1 ERMP1 ERP27 ERP44 ESYT2 ETNK1 ETS1 ETV6 EWSR1 EXD3 EXOC4 EXTL2 EXTL3 EYA1 EYA3 EYS EZH2 EZHIP F2R FABP4 FAM107B FAM110B FAM117B FAM120B FAM124B FAM13A FAM13B FAM149A FAM168A FAM168B FAM170A FAM171A1 FAM180A FAM193B FAM229A FAM241A FAM53B FAM89B FAM8A1 FARP1 FARS2 FASN FAT3 FBP1 FBXL12 FBXL13 FBXL18 FBXL20 FBXL7 FBXO11 FBXO25 FBXO31 FBXO33 FBXO4 FBXO7 FBXW7 FCF1 FCGBP FCHSD2 FDFT1 FERMT3 FGD3 FGF11 FGF13 FGFR1 FGFR3 FGGY FHIP2A FHIT FIG4 FIP1L1 FKBP14 FKBP9 FLII FLOT2 FLT3 FMN1 FMN2 FMNL2 FMO2 FMR1 FNBP1 FOSB FOXN3 FOXO6 FOXP1 FPGS FRG1 FRG2 FRMD3 FRMD4A FRMPD1 FSHR FSTL4 FTH1 FUS FUT4 FUT9 FYB1 FYCO1 FYRD1 FZR1 GABBR1 GABRA4 GADD45B GALNT10 GAP43 GAPDH GATA1 GATA2 GATAD2B GATD3 GBX2 GFPT1 GGA3 GGCT GIGYF2 GIMAP6 GJB2 GLIPR2 GLRA1 GLRA3 GLS2 GNA11 GNA15 GNAI2 GNAQ GNAT3 GNB2 GNB4 GNG7 GNL1 GNPTAB GOLGA3 GOLGA4 GOLGA8R GOLGB1 GOLIM4 GOT2 GP6 GPBP1L1 GPC5 GPD2 GPHN GPI GPN2 GPR101 GPR107 GPR149 GPR156 GPR157 GPR173 GPR174 GPSM1 GPX7 GRAMD1A GRAMD1B GRAMD1C GRAMD4 GRAP GRAPL GREB1 GREM2 GRIA1 GRID1 GRID2 GRIN2D GRINA GRIP2 GRK2 GRK3 GRK6 GRM5 GRM7 GRSF1 GRWD1 GRXCR1 GSK3B GSTA4 GSTCD GSTK1 GTF2E2 GTF2I GTF3A GTSE1 GUK1 GULP1 H1-0 H6PD HAAO HABP4 HAPSTR1 HBP1 HBS1L HBZ HDAC4 HDAC7 HDAC8 HDAC9 HDGFL2 HECA HELB HELQ HELZ2 HEMK1 HERC2 HERC3 HERC6 HERPUD2 HFM1 HGSNAT HHIP HHIPL2 HIBADH HIBCH HIC2 HIF1A HINT1 HIP1 HIP1R HIPK2 HIVEP3 HLA-C HLA-DOA HLA-DPA1 HLA-DPB1 HLA-DQB1 HLA-DRB1 HLA-F HLCS HMBOX1 HMGB1 HMGN3 HMGN5 HMGXB4 HMOX2 HNRNPA2B1 HNRNPF HNRNPH1 HNRNPH3 HNRNPK HNRNPM HNRNPU HOOK3 HORMAD2 HOXB8 HPSE2 HS3ST1 HS3ST4 HSD17B7 HSD3B1 HSF5 HSP90AA1 HSP90AB1 HSPA1A HSPA9 HSPBAP1 HSPBP1 HTATSF1 HTT HYDIN ICOSLG ID2 IER2 IER3 IER5L IFI16 IFIT2 IFIT5 IFNA2 IFNGR2 IFNLR1 IFT81 IFT88 IGFBP5 IGH IGK IGL IKZF1 IL10RB IL12RB2 IL17RA IL1RN IL31RA IL36B IL3RA IL9R ILF2 ILF3 IMMP2L IMPG2 INCENP INPP5A INSC INSIG1 INSIG2 INSRR INTS4 INTS6 IQCH IQGAP1 IQGAP2 IRAG2 IRAK4 IRF4 IRGM ISCU ISG20 ITGAL ITGAM ITGB2 ITGB3BP ITM2C ITPK1 ITPKB ITPR1 ITPR2 ITPRID1 ITPRIPL2 ITSN2 JAK2 JAK3 JAM3 JARID2 JAZF1 JMJD1C JUND KANK3 KANSL1 KANSL1L KANTR KAT6A KAT6B KATNAL1 KAZN KCND1 KCNG2 KCNG3 KCNH1 KCNIP4 KCNJ4 KCNK1 KCNK10 KCNK12 KCNMB2 KCNN3 KCNT2 KCNU1 KCTD17 KCTD5 KDELR2 KDM2A KDM4B KDM4C KDM6A KDM7A KDSR KIAA0040 KIAA0825 KIAA1549 KIF16B KIF27 KIF2A KIF3C KLF10 KLF12 KLF2 KLHL20 KLRG2 KMT2A KMT2C KMT2D KNTC1 KPNA1 KRABD4 KRT10 KSR1 L2HGDH L3MBTL1 L3MBTL4 LAMA3 LAMP2 LAPTM4B LAPTM5 LARP1 LARP4 LARP4B LCA5 LCN6 LCORL LCP2 LDAH LDB2 LDHA LDLRAD3 LDLRAD4 LEF1 LEFTY2 LENG8 LENG9 LHCGR LHFPL2 LHFPL3 LHFPL6 LHPP LIG1 LILRA2 LILRA4 LIMD2 LIMK2 LINGO3 LIPC LITAF LMBR1L LMBRD1 LMNB2 LMNTD1 LMO4 LMTK1 LPAR1 LPGAT1 LPIN1 LPP LRCH1 LRCH3 LRCH4 LRP12 LRP1B LRPAP1 LRRC37A2 LRRC41 LRRC4C LRRC56 LRRC8D LRRFIP1 LRRFIP2 LRRK1 LRRN4 LRRTM3 LRSAM1 LSM5 LTAP1 LTBP1 LTBP2 LTN1 LUC7L LUC7L3 LURAP1 LYL1 LYPD8 LYST LYZ LZTR1 MACF1 MACO1 MACROD1 MAD1L1 MAEA MAF MAFK MAGI1 MALRD1 MAMDC4 MAML3 MAMLD1 MAN2A1 MAN2B1 MANSC4 MAP1B MAP2K3 MAP2K4 MAP3K10 MAP3K13 MAP3K3 MAP3K5 MAP4K5 MAP7 MAPKAPK2 MAPKAPK5 MARK2 MASP2 MAVS MAZ MBD2 MBL2 MBNL3 MBP MBTD1 MBTPS2 MCM3 MCPH1 MCTP1 MCU MCUR1 MDC1 MDFIC MDM4 MDN1 ME3 MECOM MED12 MED12L MED13 MED15 MED16 MEF2C MEGF10 MEGF11 MEGF8 METAP1 METAP2 METRNL METTL21A METTL2B METTL6 MFGE8 MFSD11 MGA MGME1 MGST1 MIA2 MICB MID1 MKNK2 MLF2 MLLT10 MLLT6 MLXIP MME MMP24 MND1 MNT MOB3A MON1A MORC1 MORN1 MOXD1 MPG MPO MROH9 MRPL57 MSH3 MSI2 MSL2 MSL3 MSN MSRA MSTN MTA1 MTAP MTCL1 MTCL2 MTHFD2 MTMR9 MTOR MTR MUS81 MVB12B MX2 MYADM MYB MYBL1 MYD88 MYH10 MYH13 MYH3 MYL1 MYL12A MYL4 MYL6 MYLK MYO10 MYO15B MYO16 MYO19 MYO1D MYO1F MYO5A MYOC MYOCD MYOZ3 N4BP2 N4BP2L1 N4BP3 NAA40 NAB1 NABP2 NACC2 NAMPT NARF NASP NBAS NBEAL1 NBN NBPF15 NCAM2 NCF4 NCOA1 NCOA3 NCOA5 NCOR1 NDFIP1 NDOR1 NDRG1 NDST4 NDUFB2 NDUFB3 NDUFB4 NDUFS2 NEGR1 NEIL1 NEIL2 NEK1 NEK4 NELL1 NEO1 NETO1 NF1 NFATC1 NFATC3 NFE2L1 NFKB2 NFYB NIBAN3 NIF3L1 NIN NINJ1 NKTR NKX2-5 NKX2-6 NLGN1 NMNAT1 NMNAT3 NNT NOL10 NOL4L NOL8 NOLC1 NOP53 NOTCH1 NOTCH2 NOVA1 NPEPPS NPFFR1 NPIPB3 NPM1 NPRL3 NPY NR3C1 NR3C2 NR4A3 NR5A2 NRCAM NRG3 NRG4 NRGN NRIP1 NRTN NRXN1 NRXN3 NSD2 NSRP1 NSUN4 NT5M NTNG1 NTRK2 NTRK3 NTSR2 NUCKS1 NUDCD3 NUDT10 NUDT11 NUMA1 NUP133 NUP188 NUP214 NUP98 NUTM2F NUTM2G NYNRIN OAS3 OCA2 OGFR OLA1 OOEP OPCML OPN5 OPTN OR11H2 OR13A1 OR13G1 OR14A16 OR1L3 OR2T33 OR4S1 OR5P3 OR7E24 OR8D1 OS9 OSBPL11 OSBPL3 OTOGL OTUD4 OTUD5 OTULIN P2RX1 P2RX3 P2RX4 P2RX7 P2RY6 P2RY8 P3H2 P4HA1 PA2G4 PABIR2 PABPC1L PABPC1L2A PABPC5 PACS2 PAG1 PAIP2 PAK2 PAN3 PANK3 PAQR4 PARD3 PARD3B PARP12 PARP6 PASK PATJ PATZ1 PAX3 PAX5 PAX7 PAX8 PBLD PBX1 PCBD2 PCDH1 PCDH15 PCDH9 PCDHB2 PCED1B PCGF3 PCGF6 PCLO PCMTD2 PCNP PCNT PCNX1 PCNX4 PCSK2 PCSK5 PDAP1 PDE10A PDE12 PDE3A PDE4B PDE7B PDE9A PDGFRA PDGFRB PDK4 PDLIM1 PDLIM4 PDP1 PDPN PDS5A PDXDC1 PDXK PDZD2 PDZRN3 PDZRN4 PEAK1 PELI1 PELI2 PERP PEX2 PEX26 PFKL PFKP PFN1 PGAP1 PGS1 PHACTR1 PHC3 PHF12 PHF21A PHF3 PHIP PHKA1 PHLPP1 PHRF1 PHTF1 PHYHIPL PIAS2 PIBF1 PIGK PIGN PIK3AP1 PIK3CB PIK3CD PIK3IP1 PIK3R1 PIK3R3 PIK3R5 PIM1 PIN1 PIP4K2B PIP4P1 PIP5K1A PIP5K1C PITPNM3 PKD1L2 PKD1L3 PKD2 PKNOX1 PLAAT2 PLCB1 PLCH1 PLCL1 PLD5 PLEKHA5 PLEKHA7 PLEKHG1 PLEKHO1 PLOD1 PLPP4 PLXNA2 PLXNB2 PLXNC1 PML PNPLA7 PNPLA8 PNPT1 PNRC1 POFUT2 POFUT3 POLD1 POLDIP3 POLE POLE3 POLQ POLR1D POLR3E POLR3GL POM121 POM121C POP7 POTEA POTEG POTEM POU2F1 POU3F1 POU3F3 PPFIA1 PPFIBP1 PPIP5K1 PPM1B PPM1H PPM1K PPME1 PPP1CB PPP1R12A PPP1R12B PPP1R12C PPP1R15A PPP1R18 PPP1R21 PPP1R37 PPP1R8 PPP2R2C PPP2R5E PPP3CA PPP4C PPP6R2 PPP6R3 PPT1 PPTC7 PRAC2 PRAMEF5 PRDM15 PRDM5 PRDM6 PRDX1 PRDX5 PREX1 PRG2 PRIM2 PRKAA1 PRKAB1 PRKAB2 PRKACB PRKAR1A PRKAR2B PRKCH PRKCI PRKD2 PRKDC PRKN PRMT8 PRNP PROK2 PROKR2 PRORP PRP4K PRPF18 PRPF6 PRR23E PRR5L PRRX1 PRSS48 PSAP PSEN1 PSEN2 PSG11 PSG5 PSG8 PSMB10 PSMC2 PSMD8 PSME1 PSME4 PSPC1 PSPH PTCD3 PTDSS2 PTGDS PTGS2 PTH2R PTHLH PTK2 PTK7 PTN PTP4A1 PTP4A2 PTPN11 PTPN13 PTPN3 PTPRB PTPRCAP PTPRD PTPRG PTPRK PTPRQ PTS PURG PUS3 PWWP2B PXDC1 PXDN PYGM PYROXD1 QKI QTGAL R3HDM2 RAB11FIP3 RAB18 RAB22A RAB28 RAB35 RAB39A RAB3GAP1 RAB40AL RAB5C RAB6B RABGAP1L RABL6 RAD51B RAD54L RAF1 RAI1 RAI14 RALGDS RALY RANBP10 RANBP9 RAP1GAP RAPGEF2 RARA RASA2 RASA3 RASAL1 RASAL2 RASAL3 RASD2 RASGEF1C RASGRP2 RASSF1 RASSF2 RB1 RBBP4 RBBP6 RBBP9 RBFOX2 RBM10 RBM17 RBM25 RBM27 RBM28 RBM3 RBM38 RBP5 RC3H1 RC3H2 RCAN3 RCC1L RCL1 RCOR3 RCSD1 RDX REDIC1 RELL1 RELN RERE REV3L REX1BD RFC1 RFLNB RFPL2 RGS1 RGS18 RGS3 RHBDD1 RHBDL2 RHCG RHOT2 RIC1 RIMS2 RIN3 RIOK1 RIPOR1 RLF RMI1 RNF11 RNF121 RNF126 RNF130 RNF157 RNFT2 RNH1 ROCK2 ROR1 RORA RPA2 RPF2 RPIA RPN1 RPRD1B RRAGB RRBP1 RRM1 RRN3 RRP8 RSPO1 RSRC2 RTKN2 RTL1 RUNX1 RUNX1T1 RUNX2 RUSC2 RWDD4 RYR1 RYR2 S100A16 S100A4 S100PBP SAMD5 SAR1A SASH1 SBF2 SBNO1 SBNO2 SBSPON SCAF8 SCARA5 SCARB1 SCGB2A1 SCGB2A2 SCMH1 SCN1A SCN2A SCN3A SCN8A SCRG1 SCRN1 SDCBP SDR39U1 SEC61A2 SELENOI SELENOT SELENOV SELL SEMA4D SEMA6A SEMA6D SENP6 SERBP1 SERPINB9 SERPINH1 SERTAD2 SESN1 SET SETBP1 SETD1B SETD2 SETD5 SETDB1 SETMAR SF1 SF3A1 SF3B3 SFMBT1 SFPQ SFSWAP SFXN5 SGPP1 SH2B3 SH2D4B SH3BP2 SH3BP4 SH3GL1 SH3GLB1 SH3KBP1 SH3PXD2A SH3RF3 SH3TC1 SHANK1 SHANK2 SHANK3 SHCBP1L SHISA7 SHROOM3 SIAE SIGMAR1 SIK1 SIMC1 SINHCAF SIPA1 SIPA1L1 SIRPA SKA3 SKI SKIDA1 SKIL SLBP SLC12A6 SLC12A7 SLC12A8 SLC15A5 SLC16A2 SLC18A1 SLC19A2 SLC1A1 SLC22A16 SLC23A2 SLC25A23 SLC25A25 SLC25A26 SLC25A6 SLC30A5 SLC30A8 SLC35E1 SLC35E2B SLC35F1 SLC35F2 SLC35G1 SLC35H1 SLC37A1 SLC38A10 SLC38A11 SLC38A12 SLC38A2 SLC38A6 SLC43A2 SLC44A3 SLC48A1 SLC4A8 SLC50A1 SLC60A1 SLC66A2 SLC6A5 SLC6A9 SLC71A1 SLC7A3 SLC7A5 SLC7A6 SLC8A1 SLC9A4 SLC9A9 SLC9D1 SLFN11 SLFN5 SLIT2 SLITRK1 SMAD2 SMAD3 SMARCA2 SMARCA4 SMARCB1 SMC4 SMCHD1 SMCO4 SMIM20 SMIM24 SMNDC1 SMO SMU1 SMYD3 SNAI1 SNAPC1 SND1 SNED1 SNF8 SNRK SNRPA1 SNRPD1 SNTB2 SNX16 SNX18 SNX20 SNX3 SNX6 SNX8 SOCS1 SOCS2 SOCS4 SOCS7 SOD1 SOD2 SORCS1 SOS1 SOX18 SOX2 SOX5 SP140L SPAG16 SPAG5 SPANXB1 SPARC SPATA13 SPATA19 SPATA22 SPATA31A6 SPATA31C1 SPATA31C2 SPATA33 SPATA6 SPATA9 SPECC1 SPEN SPHKAP SPI1 SPIN1 SPIN2B SPINK5 SPNS2 SPNS3 SPOCK1 SPOCK2 SPOP SPOPL SPRED2 SPSB1 SPTAN1 SPTLC3 SREK1IP1 SRPK1 SRPRB SRRM2 SRRM5 SRSF11 SRSF4 SRSF5 SS18 SSBP1 SSBP2 SSH2 SSNA1 SSR4 SSRP1 ST18 ST3GAL1 ST6GAL1 ST6GAL2 ST6GALNAC4 ST7L STARD3NL STAU1 STEAP1B STK11 STK24 STK36 STK4 STOM STON2 STRBP STUM STX2 STX6 STX8 STXBP6 SUGP1 SULT1A1 SUZ12 SV2A SWT1 SYCP3 SYN2 SYN3 SYNCRIP SYNE2 SYNGR1 SYNGR2 SYNPR SYT2 SYT6 TACC3 TADA2B TAF11 TAF3 TAF4 TAF4B TAL1 TANGO2 TANK TAPBP TARBP1 TAS2R42 TASL TAT TBC1D10A TBC1D13 TBC1D14 TBC1D21 TBC1D32 TBCA TBCE TBCEL TBL1XR1 TC2N TCAF1 TCERG1L TCF15 TCF25 TCF3 TCF4 TCOF1 TCP10L TCTA TDG TDRD3 TECPR1 TECTA TENM2 TENM4 TENT2 TENT5C TEPSIN TERF1 TERT TET2 TEX11 TFAP4 TFCP2 TFDP2 TFE3 TGFBR1 TGFBR3 TGOLN2 THEM5 THEMIS2 THOC7 THOP1 THSD4 THSD7A TIAM1 TIGD2 TIMELESS TINAG TINCR TJAP1 TJP1 TLK2 TM7SF3 TM9SF3 TMA7 TMBIM4 TMEM128 TMEM130 TMEM131 TMEM132C TMEM164 TMEM17 TMEM176A TMEM178A TMEM18 TMEM192 TMEM204 TMEM205 TMEM259 TMEM268 TMEM38B TMEM39B TMEM50B TMEM59 TMEM62 TMEM63A TMEM65 TMEM67 TMLHE TMOD3 TMTC1 TNFAIP3 TNFRSF10B TNIK TNKS2 TNPO1 TNPO3 TNR TNRC6B TOLLIP TOMM20L TOMM7 TOX TP53BP2 TPD52L2 TPK1 TPM2 TPM3 TPM4 TPST1 TPST2 TPTE TRA TRA2A TRA2B TRABD TRAF3 TRAPPC11 TRB TRIM26 TRIM33 TRIM41 TRIM44 TRIO TRIP12 TRMO TRMT11 TRMT1L TRPC1 TRPM2 TRPS1 TRPT1 TSC1 TSC22D3 TSC22D4 TSHZ3 TSKS TSPAN10 TSPAN13 TSPAN14 TSPAN7 TSPAN9 TSSK6 TST TTC3 TTC7A TTC7B TTI2 TTLL4 TTYH3 TUBA1A TUBB1 TUBGCP6 TULP4 TXLNG TXN TXNDC15 TXNIP TXNL4A TXNRD1 U2SURP UBA2 UBAC2 UBASH3B UBE2D2 UBE2E1 UBE2E2 UBE2G1 UBE2J2 UBE2Q2 UBE2Z UBE3A UBE3D UBE4B UBLCP1 UBR5 UBXN4 UCMA UFL1 ULK1 UMAD1 UNC5D UNKL UPF3A UQCC6 UQCRH UQCRHL URAD USP10 USP11 USP22 USP25 USP34 USP46 USP51 USP53 USP54 USP7 USP9X USPL1 UTP15 UTRN VAMP1 VANGL2 VAPB VASP VAV3 VAX1 VCP VEGFA VEGFB VGLL4 VIM VIRMA VN1R1 VN1R5 VOPP1 VPS13C VPS13D VPS33B VPS53 VTA1 VTI1A VWA3B VWCE VWF WAC WASF2 WASHC1 WBP2 WBP2NL WDFY4 WDPCP WDR24 WDR47 WDR5 WDR59 WDR5B WDR6 WDR73 WDR77 WDR90 WIPF1 WIPI2 WNK1 WNT2B WNT4 WNT9A WSB1 WT1 WWOX WWP1 XAF1 XAGE2 XCL2 XIRP1 XPO1 XPOT XPR1 XXYLT1 XYLT1 YAF2 YARS1 YPEL2 YPEL5 YTHDC1 YWHAE YWHAG YWHAZ ZBED11 ZBED3 ZBED8 ZBTB16 ZBTB18 ZBTB25 ZBTB38 ZBTB44 ZBTB46 ZBTB5 ZBTB7A ZC3H11A ZC3H12D ZC3HAV1 ZC4H2 ZCCHC4 ZCCHC7 ZDHHC14 ZDHHC20 ZEB1 ZFAND3 ZFHX3 ZFP36L2 ZFP42 ZFR ZFTA ZFYVE26 ZFYVE27 ZKSCAN3 ZMAT2 ZMIZ1 ZMIZ2 ZMYM1 ZMYND12 ZNF100 ZNF101 ZNF124 ZNF136 ZNF138 ZNF146 ZNF160 ZNF185 ZNF208 ZNF217 ZNF236 ZNF253 ZNF254 ZNF292 ZNF296 ZNF337 ZNF358 ZNF397 ZNF423 ZNF428 ZNF429 ZNF430 ZNF431 ZNF44 ZNF486 ZNF490 ZNF513 ZNF518A ZNF529 ZNF543 ZNF544 ZNF560 ZNF564 ZNF566 ZNF587 ZNF598 ZNF618 ZNF620 ZNF623 ZNF629 ZNF644 ZNF652 ZNF680 ZNF69 ZNF692 ZNF700 ZNF708 ZNF711 ZNF726 ZNF727 ZNF730 ZNF735 ZNF736 ZNF737 ZNF746 ZNF75D ZNF777 ZNF783 ZNF8 ZNF823 ZNF83 ZNF846 ZNF85 ZNF880 ZNF93 ZNF98 ZNG1B ZNRF2 ZP3 ZRSR2 ZWINT
